Source: Rummagene, which extracts columns of genes from supplementary tables. Genes are given as human symbols even where the study used another organism, and not in the table's order.

Genes (239): GFPT2, PLXND1, SIAH3, SLC35E4, NES, HCN4, IL31RA, CILP, NLGN2, SCUBE3, ZNF536, ZNF521, IQSEC2, NUAK1, PCDH19, PCDH10, RORB, CLEC11A, GJA1, KCNA1, ST6GALNAC3, TUBA1C, ALX4, FREM1, MFAP4, P3H2, AMPH, CD44, PTCHD1, TTYH3, SRPX, LSAMP, CACNA1G, GFRA2, MMP13, LDLRAD3, COL5A2, FABP5, RIC1, HOXC13, PSAP, UCHL1, HTR7, ATP13A2, VWA5B2, TGFB3, BNC2, S100Z, LEMD1, MGAT5B, GALNS, TUBA1A, EFNB3, ZNG1A, LMNB2, PRRX1, COL8A2, STOML3, OLFML3, POU3F3, QRFPR, SRPX2, TFAP2B, SLC17A7, CER1, FABP7, ERFE, SSPN, CHST2, PAX7, DNLZ, COL6A3, FOXD1, PRNP, OLFML2B, MEOX1, NEFL, L1CAM, GPR55, VCL, SMOX, MAFB, FRG2, DRAXIN, LOXL1, FEZ1, CRYBB1, MMP2, ACTB, COL6A1, ANO4, SCN5A, ANXA1, DPYSL5, JPH3, EMILIN1, FOSL1, ITGA8, CXCL14, LCTL, CLDN11, RAET1G, CRYBA2, AIM2, RASL12, HAPLN1, STK32A, FEZF1, SLC7A3, CALHM5, TENM3, SFRP1, GPC1, PCDHB10, KCNG1, WARS1, CEP55, COL13A1, EMX2, NBL1, CHN1, RNF175, GPX8, EMID1, SLCO1C1, CHSY1, SERPINH1, FOXF2, NUP93, DRD2, TMEM200C, EXT2, YKT6, PAX3, RFLNB, MYLK2, GNB4, SLC8A3, CRYBA4, ADPGK, LSP1, GLIS3, TPBG, MSX1, HRH1, MMP11, MRC2, ATCAY, OSTN, SH2B2, PIMREG, HOXD10, ADAMTS14, CHRNA1, PRKCQ, NTRK1, FEV, PTN, RPH3A, ELN, CPZ, SULF2, PYGO1, FRMPD3, TBX5, BCL11A, MRGPRF, TMEM171, PDPN, TLL2, GLT8D2, GPR63, ADAMTS12, BMP5, RNF144A, BEND6, SLC6A6, HOXD11, PUM3, GLI1, ARHGEF4, LIMK1, CHRM4, IGSF11, PAMR1, LANCL3, FOXS1, NUDT10, TMEM132B, INSRR, ADGRE1, ITM2C, ADAM23, CAVIN3, TGFBI, PFN2, NCAM1, NTNG1, SCN3A, MFAP2, FSCN1, COLEC12, TNNT3, LRRC17, PDCD1LG2, AP2M1, SYT6, GPR173, PI15, DBX2, TMEM35A, TNC, APELA, STX1A, FZD2, PLAU, CRYGS, XXYLT1, ADD2, SOX2, TMSB15A, GLI3, ADAM33, SRGAP3, MMP14, COL6A2, IL10, IL13RA2, NKX6-1, IL17RD, SLC1A5, TSHZ3, PURG, APCDD1L, COL1A2, SOX18, ABCA13, VLDLR, CRTAM
Column: 12876_2023_2827_MOESM1_ESM.docx-0-Table_S1_Relationship_between_LINC01116_and_mRNA_in_genome-wide_1
Caption: A flow diagram illustrating the process of the present study is shown in Fig. **1**  Additional file 1

Genes (10): BEND6, SLC7A3, NTRK1, PLAU, OLFML2B, TMSB15A, SOX2, MRC2, SLC17A7, NTNG1
Column: 12876_2023_2827_MOESM1_ESM.docx-1-Table_S2_Cut-off_sensitivity_and_specificy_of_11_molecular; 12876_2023_Article_2827.pdf-1-PCG; 12876_2023_Article_2827.pdf-2-Variables
Caption: A flow diagram illustrating the process of the present study is shown in Fig. **1**  Additional file 1

Paper: PMC10283182
